Source: Rummagene, which extracts columns of genes from supplementary tables. Genes are given as human symbols even where the study used another organism, and not in the table's order.

Genes (7): CYP1A2 CYP2B6 CYP2C19 CYP2C9 CYP3A4 SLC2A2 SLC2A4
Column: jbm-7-3-e135.nxml--Gene
Caption: **Table 1**  Primers for characterization of hepatocytesCYP3A4FATP-4CYP1A2CYP2C9CYP2C19CYP2B6GLUT4GLUT2Actin18sRNA

Paper: PMC7483829
